Source: Rummagene, which extracts columns of genes from supplementary tables. Genes are given as human symbols even where the study used another organism, and not in the table's order.

Genes (20): ACOD1, C4BPA, CD19, CD46, CHRNA7, CNR1, CREB3L3, CX3CR1, ESR1, GATA3, IDO1, IL17A, IL17D, IL22RA2, NOS2, PPARG, S100A12, SAA1, SUSD4, TAC1
Column: wjd-16-8-108101.nxml-Table_4-Ensemble_Gene_ID

Genes (19): ACOD1, C4BPA, CD19, CD46, CHRNA7, CNR1, CX3CR1, ESR1, GATA3, IDO1, IL17A, IL17D, IL22RA2, NOS2, PPARG, S100A12, SAA1, SUSD4, TAC1
Column: wjd-16-8-108101.nxml-Table_4-Gene_name

Paper: PMC12362455
